Paper: PMC11496147
Source: Rummagene, which extracts columns of genes from supplementary tables. Genes are given as human symbols even where the study used another organism, and not in the table's order.

Column: DataSheet3.pdf-0-Unnamed_0
Genes (137): ACACA ADRM1 ADSL AGRN AHCY AHNAK AKAP12 ALYREF AMOTL1 ANKRD13D ASB9 ASNS AURKA BCHE BID BIRC5 BRCA1 BRIP1 CAV1 CCNA2 CCNB1 CCNE1 CCNF CCT2 CDC20 CDC25A CDCA3 CDKN2A CDKN3 CDT1 CHEK1 CHEK2 CHRNA3 CKB CLU CPSF3 CRYAB CSE1L CTPS1 DDIT3 DDX39A DIMT1 EIF2S2 ENOPH1 EZH2 FASN FBL FBXL7 FBXO16 FBXO39 FERMT2 FLNA GALK1 GAPDH GAR1 GEMIN5 GLI3 GLMN GNL3 GRB10 HSD17B10 HSPA6 IMPDH2 KDM1A KIF11 KPNA2 KRT5 LMNB2 LYAR MAD2L1 MAP1A MC1R MCM6 MCM7 MKI67 MRPS23 MTHFD1 MYC NAE1 NOB1 NPM1 NUP85 ODC1 OGT OTUB2 P4HA1 PA2G4 PABPN1 PAICS PES1 PGR PHGDH PKM PLIN4 PLK1 POP1 PPA1 PPARGC1A PPIH PRMT1 PSMA7 PTRH2 PTTG1 RAD18 RAN RANBP1 RFC5 RNF112 RNF114 RNF180 RNF43 RPN2 RPS17 RPS21 RPS5 RRM2 RUVBL2 SERPINH1 SLC25A10 SLC2A1 SNAI1 SNRPF TIMM50 TK1 TKT TRAIP TRAP1 TREM2 TRIM40 TUBB4A TUBG1 TXNIP UCHL1 USP26 VRK1 WDR77 ZNRF3
